Source: Rummagene, which extracts columns of genes from supplementary tables. Genes are given as human symbols even where the study used another organism, and not in the table's order.

Genes (6): FOLR1, B2M, SLC19A1, ABCG2, ABCC1, ABCC5
Column: ijn-11-485.nxml--Gene
Caption: Universal thermocycler (PEQLAB Biotechnologie GmBH, Erlangen, Germany) according to the manufacturer’s manual. All primers (**Table 1**)  Primers used for qRT-PCRFOLR1SLC19A1ABCG2ABCC1ABCC5B2M

Paper: PMC4745830
